Paper: PMC3585260
Source: Rummagene, which extracts columns of genes from supplementary tables. Genes are given as human symbols even where the study used another organism, and not in the table's order.

Column: pone.0056758.s003.docx-0-Acronyms
Caption: brief description of the four emissions scenarios and the corresponding GCMs were given in **Table S1**  General circulation models (GCM) including Canadian third-generation coupled global climate model (CGCM3), UK Hadley Centre HadCM3, Max Planck Institut für Meteorologie ECHAM4 and Canadian Regional Climate Model (CRCM3), their corresponding scenarios and the storylines (from the worst to the best) that describe the relationships between the forces driving greenhouse gas and aerosol emissions and their evolution during the 21st century applied in this study. (DOCX)  Click here for additional data file
Genes (5): CA2, CACNA1A, CNR1, MAPRE2, PNMA2
